Paper: PMC4498751
Gene lists read by software from the paper's tables and supplementary files (Rummagene). Names were converted to human gene symbols, whatever the organism studied; row order is not kept.

Column: pone.0130514.s001.docx-0-Symbol
Caption: All relevant data are within the paper and its Supporting Information **S1 Table**  Primers and biological information on the selected genes.(DOCX)  Click here for additional data file
Genes (18): TBP, SOD2, TOP2B, SLC2A4, FABP4, PPARG, FASN, LIPE, GSR, GPX3, CAT, CD36, PLIN2, LPL, PNPLA2, NOX4, SOD1, ME1
